Source: Rummagene, which extracts columns of genes from supplementary tables. Genes are given as human symbols even where the study used another organism, and not in the table's order.

Genes (6): ADH1C ALDH1A1 LRAT RBP2 RBP4 RPL7
Column: v1.xml-Table_1-Oligo_name

Genes (5): ADH1C ALDH1A1 LRAT RBP2 RBP4
Column: skag301_supplementary_data.docx-0-Unnamed_0

Paper: PMC13656751
